Paper: PMC6549529
Gene lists read by software from the paper's tables and supplementary files (Rummagene). Names were converted to human gene symbols, whatever the organism studied; row order is not kept.

Column: Table_5.XLSX-Degree-betweennees_PPI-Label_Node
Caption: the regulation of PPI-network. The centrality measures of the network nodes/interactome are presented in **Supplementary Table S5**  Centrality estimates of protein interaction network of TLR ligand-induced DEGs in adipocytes obtained from NetworkAnalyst (.xlxs)  Click here for additional data file
Genes (34): ADIPOQ, C3, CCL2, CCL8, CCR1, CEBPA, CEBPB, CFB, CFTR, CHRNB2, CREB1, CXCL2, CYP4F2, CYP8B1, EPCAM, EPOR, F9, HNF4A, IL12B, IL13RA2, IL1RAPL1, IL9, MAPK10, PIK3R1, PTPN11, RELA, SAA2, SELE, SOD2, SP1, STAR, STAT5A, TNFAIP3, VHL

Column: Table_3.XLSX-Sheet1-Gene_symbol
Caption: list of significantly (adjusted p<0.05) up-regulated and down-regulated genes are presented in Supplementary Tables S1–**S3**  Top 40 significantly (adjusted p < 0.05) differentially expressed genes in pMA after LPS stimulation (.xlxs)  Click here for additional data file
Genes (35): ADIPOQ, APOB, APOM, C3, CCL2, CCL8, CCR1, CCR9, CFB, CHRM1, CHRNB2, CXCL2, CXCL8, CYP4F2, CYP8B1, EPCAM, F9, FFAR1, FFAR2, IFNB1, IL12B, IL13RA2, IL15, IL1RAPL1, IL20RB, IL6R, IL9, IRS1, MAPK10, P2RY1, SAA2, SELE, STAR, TNFAIP3, TNFSF4

Column: Table_2.XLSX-Sheet1-Gene_symbol
Caption: Top 40 significantly (adjusted p < 0.05) differentially expressed genes in pMA after Poly(I:C) stimulation (.xlxs)  Click here for additional data file
Genes (34): C3, CCL2, CCL5, CCL8, CCR1, CCR9, CD209, CFB, CHRNB2, CXCL2, CYP27B1, CYP4F2, CYP8B1, EGR3, EPCAM, EPOR, F9, FGF17, IL12B, IL13RA2, IL1RAPL1, IL20RB, IL9, IRS1, KLF1, MAPK10, NKAPL, PPARA, SAA2, SCG5, SELE, SOD2, STAR, TNFAIP3

Column: Table_1.XLSX-Sheet1-Gene_Symbol
Caption: 2. The list of significantly (adjusted p<0.05) up-regulated and down-regulated genes are presented in **Supplementary Tables S1**  Top 40 significantly (adjusted p < 0.05) differentially expressed genes in pMA after Pam3csk stimulation (.xlxs)  Click here for additional data file
Genes (34): ADIPOQ, ADRA1D, AKR1C1, ATP4B, C3, CCL2, CCL20, CCL8, CCR1, CCR7, CCR9, CFB, CHRNB2, CX3CR1, CXCL2, CXCL8, CYP4F2, CYP8B1, DRD1, EPCAM, ESRRB, GHRH, IFT54, IL1RAPL1, IL20RB, IL9, MAPK10, MYL1, NOS2, P2RY1, PTH1R, SAA2, SCG5, SELE

Column: Table_6.XLSX-Supplementary_file_for_TF-Gene--Label_Node
Caption: by NF-kB transcription factor. The network centrality measures of potential genes are presented in **Supplementary Table S6**  Centrality estimates of Gene-transcription factor interaction network of TLR ligand-induced DEGs in adipocytes obtained from NetworkAnalyst (.xlxs)  Click here for additional data file
Genes (39): ADIPOQ, C3, CCL2, CCR1, CCR9, CFB, CREB1, CXCL2, CYP4F2, CYP8B1, EPCAM, EPOR, ESR1, FOXC1, FOXL1, GATA2, GATA3, IL12B, IL20RB, IL9, JUN, MAPK10, NFIC, NFKB1, NFYA, PPARG, PRDM1, RELA, SAA2, SCG5, SELE, SOD2, STAR, STAT1, TEAD1, TNFAIP3, TP63, USF2, YY1

Column: fimmu-10-01180.nxml--Gene_symbol
Caption: results by quantifying expression of selected mRNAs in pMA. Primer sequences are presented in **Table 1**  Sequences of the primers used for qRT-PCR studyACTBINSRPPARγPPARAACVR1BCYP3A46GFPT1FFAR2TLR2TLR3TLR4EPCAMSELLSAA2CCL5CXCL2CFBC3CSF1TGFB3TNFAIP3CCL2TNFαIL8IL6IL1αIL1β
Genes (22): ACTB, ACVR1B, C3, CCL2, CCL5, CFB, CSF1, CXCL2, CXCL8, EPCAM, FFAR2, GFPT1, IL6, INSR, PPARA, SAA2, SELL, TGFB3, TLR2, TLR3, TLR4, TNFAIP3
